Paper: PMC3373151
Source: Rummagene, which extracts columns of genes from supplementary tables. Genes are given as human symbols even where the study used another organism, and not in the table's order.

Column: JBB2012-654291.nxml--Gene_symbol
Caption: the mostly enrichment function genes, and 34 genes involved in apoptosis were listed in **Table 2**  Differentially expressed genes involved in apoptosis detected by significant enrichment analysis of GO terms using the R language software packagePDCD7RRAGADAPK3PUF60FOXO3ARHGEF18BBC3GSNLGALS1NFKB1SH3GLB1POLR2GDDIT4STEAP3DRAM1RNF130AVENTRIB3BAXBIDPERPSPTAN1BUB1BVDAC1BCL2L12CUL1YARSTNFSF9IER3ARHGEF2TP53INP1ITM2BLITAFESPL1
Genes (10): TNFSF9, GSN, TP53INP1, FOXO3, DDIT4, PUF60, RRAGA, POLR2G, LGALS1, BBC3

Column: JBB2012-654291.nxml--Genes
Genes (34): DRAM1, LITAF, ARHGEF18, BID, YARS1, PUF60, RNF130, DDIT4, STEAP3, SH3GLB1, TNFSF9, DAPK3, LGALS1, AVEN, PERP, ARHGEF2, CUL1, BBC3, TRIB3, PDCD7, ESPL1, IER3, POLR2G, RRAGA, BUB1B, TP53INP1, NFKB1, ITM2B, BCL2L12, GSN, BAX, SPTAN1, VDAC1, FOXO3
